Paper: PMC11319132
Gene lists read by software from the paper's tables and supplementary files (Rummagene). Names were converted to human gene symbols, whatever the organism studied; row order is not kept.

Column: fcell-12-1442488.nxml-TABLE_1-Target
Genes (6): AR, BLK, CHEK1, EGFR, NTRK3, SIK1
